Paper: PMC6177195 (part 1 of 4)
Gene lists read by software from the paper's tables and supplementary files (Rummagene). Names were converted to human gene symbols, whatever the organism studied; row order is not kept.

Column: pone.0205180.s012.xlsx-Diabetes_SNPs_NHGRI-EBI-REPORTED_GENE_S
Caption: provided in replicated GWAS from the NHGRI-EBI GWAS catalog and GWAS Central portal, source **S7 Table**  Source list of T2D and associated traits (glucose intolerance, obesity) genes.(XLSX)  Click here for additional data file
Genes (552): RPTOR, TCF4, AKAP6, DOCK1, CENPW, ZFAND6, SCARB2, BABAM2, CD47, CTSH, MTIF3, C1QTNF6, AK5, KLHL32, MON1A, REEP3, RASGRP1, SLC22A2, NT5C2, CSNK1G2, CDC123, ETAA1, FGFR4, DPYD, NAA25, L3MBTL3, OR4S1, ALK, BACE2, SLC30A8, ETS2, THADA, GP2, POMC, CBX1, FOXA2, POC5, PRMT7, PGM1, CCNE1, ZNF536, ROPN1L, SERPINA3, GCKR, SLC8A1, HMGA1, TRIB1, ANXA2, BLTP3A, FLT3, USP1, LIPC, TBX15, KDM4C, CCDC77, TNNI3K, TRAFD1, CPNE4, PPP1R3B, IGF2BP2, KLHL42, SH2B1, ABCA1, CCDC92, NT5DC2, AUTS2, TUBA3C, BMP2, SYT13, C2CD4B, FCRL3, GPC6, MSMO1, PDS5B, LAMA1, MEIS1, DDX42, TENT2, UBE2E3, PTPDC1, UBE2E2, PCBD2, OR4C15, JUND, RASA2, CTLA4, ADCY5, LINGO2, KCNK9, MYL2, C2CD4A, GRK5, TMEM163, SWI5, PTPN2, APOB, NAT2, MEX3B, RGS6, TMEM175, ASB4, ABO, PTEN, TCF7L2, PDGFC, PRKD1, MSRA, TCERG1L, SRR, RREB1, CETP, DPYSL5, PGPEP1, PITPNB, CCN4, SEC16B, IGF1, STAG1, ZNF12, SEMA6D, CXXC5, TFAP2B, MAP3K1, MTOR, PTBP2, POU2AF2, LEKR1, LPAR3, NFE2L3, HOXC12, GRB14, IL2RA, ETV5, TCTN1, FTO, ANKRD55, PRC1, QRFPR, HMG20A, TNRC6B, PCDH9, TSC22D2, FBXL17, IL20RA, LEPR, TAP2, MTNR1B, HMGXB4, REG3A, AGBL4, NEGR1, VIRMA, KCNK16, NCK1, FAM241B, CPA6, CDH13, RMC1, ARAP1, PROX1, GRP, PTPN22, PTPN14, KCNJ2, PLTP, ZNF664, OVCH2, KAT8, KANK1, KCNJ12, MACROD2, SYK, SPAG16, HHIP, CMIP, TRIM31, ZFP64, ANGPTL3, AP3S2, GNB1, ERBB4, GDF5, PCNX2, UBE3C, RCAN2, SYT4, CSMD3, ZZZ3, MDFIC, CALCRL, MADD, RNF6, SSBP3, LPL, HNF4A, DUSP26, STK33, VWC2, DEPDC1, PATJ, TLE1, IFNGR1, TYK2, GALNT16, LRP1B, SLC10A6, GORAB, SPAG17, ZBTB10, RBFOX1, FADS1, IL2RB, BMAL1, ADAMTS9, PRL, ASZ1, PCSK1, GCK, HIP1, PTPRD, FPGT-TNNI3K, GRB10, MARCHF6, PLEKHA1, ZFAND3, SMG6, ADRA2A, ZNF608, ADAM23, LARP6, PDXDC1, TMEM154, RSPO3, NPBWR2, EPB41L4B, OLFM4, THOC5, PLXND1, IFIH1, CAMK1G, SCNN1A, MAST2, PDZRN4, NOL9, LY86, BUD13, SNX10, CLEC16A, CHL1, KCNG3, KLF14, GNAT2, FAIM2, CTNNA2, FANCL, MAGI3, FSHB, HLA-DRB1, APOC1, TLR4, SOX6, BACH2, ADIPOQ, PKHD1, MAEA, DCST2, KLC1, KCNJ11, ST6GAL1, TRIM66, PAX6, CPNE8, CBLN1, DOCK7, GPSM1, LDLR, ALCAM, RAB3GAP1, NLRC3, CADM1, RPL27A, G6PC2, SULF1, ORMDL3, FIGN, MPHOSPH9, BRAP, SMAD6, PRKCH, GALNT9, SYN2, CDKAL1, MCTP2, FGF2, ETV1, DCD, TLE4, BCL2L15, HNF1B, CD69, PDX1, CPS1, CDH12, INO80E, COPS8, HNF1A, PSMD6, CD226, C4orf33, DMXL2, UBASH3A, BTBD7, LMX1B, PTTG1, TP53INP1, CTBP2, FOXP2, SOX5, ADARB1, SGCZ, WNK1, IKZF4, SKAP1, NMU, IL2, SUFU, TRAF3, RNH1, HIVEP2, PTER, SPRY2, PRKCQ, NCAM2, USP37, ARL15, TMEM18, COL4A4, NXN, KNG1, CLVS1, SFXN2, AKR1E2, FUBP1, IL27, HS3ST5, OAS1, DNER, DHH, IRS1, HLA-C, TMEM160, HIF1AN, INHBB, ITIH1, NINJ1, CCDC171, YWHAZ, ARG1, MC4R, APOE, NCAM1, HNF4G, METTL8, LPP, FER, ACAP2, CDKN2B, MMS22L, UNC5D, BRINP3, HLA-DQA2, HS6ST3, FAM13A, FOXN3, APOA5, EYA2, HTR1A, PRMT6, LMO1, ELAVL4, ALPK1, GBE1, IGF1R, ADAD1, ELOVL4, ZC3H4, SLC39A8, SPC24, SBK1, GLIS3, TGFBR3, GPRC5B, INS, SGSM2, KDM2B, DDC, FARS2, ABLIM3, CAPSL, ZBED3, CSMD1, IL7R, GRID1, LMO7, UBE2R2, CADM2, PDE3A, CCNQ, HECW1, DGKB, MAP2K5, CCK, KLF9, CMYA5, ZBTB35, STXBP6, PRKN, BCDIN3D, SH2B3, PAX7, PEMT, PPP1CB, OPCML, BCL11A, KCNMA1, NAV1, LIPG, SLC2A2, FOXO3, GNL3, CRHR2, INTS8, HOXC13, PEPD, EIF3H, TAL1, TTLL7, DEFB112, CREB1, RABEP1, VPS26A, CLIP1, TOMM40, ZMIZ1, ERBB3, DUSP9, GRIK1, GNPDA2, MTCH2, ATP2A1, ADCY3, QPCTL, FHIT, RBFOX3, SDCCAG8, HOXA11, FOXF1, KCNQ1, MAGI2, KCNK3, KCTD15, CACNA1D, HECTD4, YIPF7, COBLL1, SFMBT2, GRHL3, VEGFA, OR4A5, SATB2, FAF1, RARB, ITGB3, HMGCR, PTCHD3, PCDH7, HHEX, AXIN1, MSC, ADCY9, BDNF, ASAH1, NPC1, ANK1, HSD17B12, BCL2, CFAP20DC, RFX7, LEMD2, ZNF169, TNFRSF11B, CPEB4, HTR3D, COL16A1, LHFPL3, ZNF423, SEMA6C, EHBP1, IFNE, FOSL2, SNX7, LYPLAL1, GIPR, INS-IGF2, PCDH17, PBRM1, NFIX, TBCE, HMGA2, WFS1, ILRUN, RHOU, MYH11, JAZF1, HCAR2, ZNF101, HIVEP1, MCM6, VPS13C, ALDH2, COBL, WWOX, CRY2, PACS1, KLF13, CRB2, MRAS, MRPL33, SLC16A13, ITIH4, GALNT10, MAF, BTNL2, CDKN2A, INKA2, ZEB1, MACROD1, MYEOV, KIZ, CEBPA, NRXN3, HLA-B, RNLS, EIF2AK4, RYR2, PPARG, IL10, C12orf42, RALYL, GGNBP2, CALCR, HOXB5

Column: pone.0205180.s012.xlsx-Diabetes_SNPs_GWAS_CENTRAL-InRefGene
Genes (2095): CCN4, IFT140, GPR20, RBBP5, NEGR1, CDH19, DGKB, STPG2, PTPN11, MAGI2, CDC42, CELF2, TMEM108, DPF3, ZNF317, FBN2, NEK6, MACROH2A2, GRB10, TMEM135, CLSTN2, PCNX2, COG6, CDC16, ADAT1, ZSCAN31, EDIL3, PELI2, HSD17B12, PLXNA4, DERA, ABLIM1, DMXL2, FGD4, CAPZB, LONRF2, MACO1, KIFC1, SVOP, GAD2, AKAP6, BMPR1B, PIK3R3, MYO5B, GRAMD1B, GPHN, NCAM2, PPP1R12B, RRAS2, WASF3, EDC3, HLA-DPA1, BAALC, BTBD16, KCNB1, RAB36, NRG3, VSTM4, ZNF532, GTF2H4, CDK2, MASP1, PTPRN2, SLC41A1, DOCK1, UHRF2, ZMYM2, CACNA1A, SCD5, SLC13A1, FLVCR2, AAK1, ZNF112, TMEM201, CACNA2D3, FAM135A, TRIM10, SLC25A21, PPP3CA, QTMAN, BBS9, ENPP1, PADI3, ZNF184, MORC1, FAM219A, SIPA1L3, PHACTR3, ZNF391, C12orf57, ATRNL1, CCNB1IP1, WAC, SLC24A5, ATXN1, SRPK2, NID1, CSF1, SLC4A4, SYCP2L, HACD4, PITRM1, MED15, SKAP1, XPNPEP3, HEG1, COL11A2, OPCML, PLA2R1, ERI1, TINAG, PARD3B, ERBB4, PSORS1C1, EYA4, PIEZO2, TADA2A, MOB3B, RFC5, RANBP3L, MMP24, HLA-DOB, RBKS, GNG2, KIF13A, GNA14, NLRP2, BNC2, PKHD1, HYDIN, LGALS8, CNST, IFIH1, AVEN, PLCB1, EEF2K, ADCY2, POU2F3, ADAMTS16, ELP2, COL27A1, RASSF3, COL13A1, CEMIP2, CLIC5, NSL1, BCAT1, AGBL1, OR12D2, ST8SIA1, OSBPL3, MAN2A1, CDC123, HELZ, LONP2, LAMC2, ITSN2, CHEK2, CENPE, SCAND3, CACHD1, POU5F1, SMCHD1, ABCA12, NCKAP5, ALKBH1, ANO3, DDOST, CAPN13, DDX25, KIF26B, GBE1, SH3TC1, RNMT, ATG7, MTUS1, JAKMIP2, CCHCR1, CLYBL, JAK2, ATXN7, OR13D1, BTBD9, ERGIC1, ECPAS, LIMCH1, THSD7A, UNC5C, RIMS1, ZNF230, NOX4, TUSC3, XRCC5, RAB3C, CDA, EIF4E3, KSR1, CCDC85A, FASTKD4, ADAM29, CTDSPL2, PLB1, RASGRP2, ZNF136, ACKR3, TBC1D1, TSPAN5, LANCL1, HMGN3, FREM1, PSMB9, HERC4, NIF3L1, SHC3, KCNJ6, SAMD3, ZNF195, NDRG1, SMARCE1, TCF7L1, ZPBP, ERG, AHSG, TRPV1, INPP5D, CCDC83, SHPRH, FBXL20, ARHGEF18, ATF2, RET, SLC38A12, PPP1R12A, CLIC4, NFIC, LAMA1, ANK3, ADAMTS3, CHN2, HTR1E, TRPS1, COX7B2, DPYSL5, GGNBP2, PLEKHM1, TMEM131L, SH2B3, TATDN3, RIF1, SLC20A1, RPS6KC1, MYLK, OR3A1, SEMA3E, PSMC2, HMBOX1, FARS2, SETD2, SLCO5A1, ADAM12, OSTF1, EPHB1, WNT5A, VPS8, CALCR, ANKFY1, EVA1C, NRP1, KCNB2, STK24, LY86, FCAMR, ANK2, FBXO39, MED27, ACVR1, GHRH, GPR161, OSBP, KIAA1549L, BANK1, KCNH7, FHIT, NOS1AP, BCL2, SCG3, TDRP, TNFSF13B, SMYD3, HNMT, GPM6A, PRKCQ, DYSF, ZBTB38, GAP43, PLPP1, ELL2, WWOX, TRPM3, SPRED1, ADGRB3, PDIK1L, DIAPH3, CABCOCO1, GTF2E1, TSPAN18, TOLLIP, EXT2, SLCO1C1, POU6F2, ADAM32, ZNF592, GRK5, MTHFD2L, KIZ, LYLDT1, TRMU, CCDC88C, SPTLC3, SLC6A5, PPFIA2, LRRC74A, HERPUD1, ZNF239, BLTP3A, DHCR24, TBC1D4, DNMT3A, APAF1, ARHGAP27, SUMO3, POLR2B, SEMA3A, FOCAD, SLC17A3, ATP8B1, KIF6, ARHGAP26, GMDS, IQGAP1, SYNPO2, OR12D3, CUBN, OR11A1, ABHD2, SENP7, CNBD1, FLI1, SASH1, PIK3R6, COL21A1, KHDRBS3, PAX5, TPD52L3, DYNC2H1, NR5A2, COL23A1, HECW1, TSHZ2, EBF2, CDCA3, IL13, PBX3, PTPRE, CCDC57, SAMD4A, CPM, NTRK3, NMT2, ABCB9, TAP2, FAM114A1, TULP4, ANKS1B, COL22A1, CUL5, TMEM273, MUCL3, AGER, DRC8, ATP8A2, SAMSN1, ADAM30, TECR, LMO1, TACC2, DOK6, PTPN14, INTS9, NCOR1, BCL6, PRKG2, PLEKHA3, GRM7, OR4X1, ANAPC4, ACAD10, SCN7A, CDH6, DST, TMEFF2, NUP160, VAX1, AFF1, ART5, SORCS2, FANCF, CPEB3, COP1, AHDC1, CASP5, LUC7L2, DPH6, TMEM131, PHAX, GAB4, ATP13A2, CLEC2D, ANKRD50, TPTE2, BTNL2, EXOC4, TMEM120B, VPS13A, PDE8B, MYOM1, QRFPR, RGS21, TTC7B, TRPC1, EHMT2, DMRT1, CASP10, DSC1, ALMS1, PHLDB2, SPTLC2, MYO18B, WFDC5, GCA, DYNC1I1, UCHL1, GRID1, MED13L, SLC44A4, RXFP2, IMMP2L, SLC2A1, CORO1C, SAXO1, DSCAML1, TEC, LIN7A, TYR, PPP4R1, CACNA1C, PDE8A, SORL1, WSB2, DISP1, RAB31, COMMD1, ELAPOR2, TNR, HIP1, VIT, RPGRIP1L, KCNN3, SPOCK1, TRPV3, TMEM63C, MMP16, IL20, ABHD16A, MCM4, CREB5, CCDC68, CDKAL1, FYN, MBOAT1, EXPH5, TSLIG3B, AUTS2, KIF16B, MAST4, PARP12, TMEM163, PROX2, ITPR3, ANKRD44, SH3GL3, ELAPOR1, SLCO3A1, DUSP16, MKLN1, LATS2, ATP8B4, SH3RF3, DDR1, ZNRF3, CALN1, LRIG1, CRY2, SSR1, CYB5A, KDM1B, GABBR1, BACH2, MYT1L, ATP9A, COLQ, CA10, NETO1, USP25, KIRREL3, MGMT, HACD2, WARS1, MEGF10, SOAT2, SPG7, PHLDB1, RB1, PCDH9, SCAI, PTPRO, TLK1, CIITA, LIPT1, PLCB4, PATJ, BARD1, PPARG, LRRC58, BPTF, IL7R, OTOF, PREP, HTR7, FBXL17, HTR4, ZNF516, PPFIA3, MSH5, MXI1, VPS13B, KIAA1217, PCSK9, ARHGEF11, PDGFRL, PYY, DIPK1B, KPRP, RGS6, DENND1B, GARIN2, PRKCH, SOX5, LPP, C6orf47, STIM2, ABT1, FADS1, MOCOS, LMX1B, PIWIL4, LNX2, FHOD3, GUCY1A2, EPHA3, PTPRJ, SPINK5, UBE2G2, OR51A7, SLC25A13, SNX11, SUV39H2, AFF3, ABO, KIF25, MAP3K5, FGF14, LHFPL3, PABPC4, KRTAP17-1, PRDM10, BCL2L1, GRIN2B, FRMD6, ASTN2, AKAP7, NRCAM, BLM, TRIM40, NXPH1, FYCO1, SIK2, SNTB1, CENPU, ARHGEF28, ZKSCAN8, SFRP4, ST6GAL2, LY75, NCALD, SLC24A4, MAP3K13, PLD5, C7, SCN11A, FKBP15, C1orf21, ECT2L, GNA13, ARPC2, PRKN, ADAMTS5, KIT, ST18, LRRC31, HLA-DQA1, GALNT10, CREB3L1, CARD11, ROBO1, PARVB, FAM20C, TPK1, SH3YL1, NFKB1, LEMD2, PSMD14, ZFP30, TMEFF1, CTDP1, PGM1, MLF1, NAA25, R3HCC1L, MBNL1, EGLN1, DAPK2, MAPK14, BRI3BP, EYA2, CACNA1D, ZNFX1, MED12L, ST3GAL1, BRWD1, EBF3, HMGCR, CAND2, ACACB, MAN2A2, CCDC33, H4C8, GABRB3, SETBP1, ESYT2, MAPK10, PINX1, DEPTOR, MAP3K8, MEAK7, FGFR2, CHCHD3, NOTCH4, GRIN3A, ADAMTSL3, CD200, ANO2, DNAH8, DUSP22, PPFIBP2, ADAM23, KLHL21, FLOT1, PARD3, SPTBN1, ABCA8, SNX7, ALG14, SLC67A2, COPZ2, HMGN4, STARD3, ADORA3, CERKL, ERLIN1, FBN1, MICU1, CNTNAP2, CPLX2, CSGALNACT1, NPTXR, CAPSL, PCSK1, YAP1, TTC27, MAD1L1, FADS2, ROR1, DDX59, ARHGEF19, ELP1, CCDC138, ME3, LTA, TICRR, DCAF12, DOP1B, PNKD, RGL1, KCNG4, RFX7, MCTP1, CARD8, ESF1, TRHDE, TMEM132D, GPI, TNNI3K, NCAN, DCC, VWA7, KIF17, ACOXL, KIF2A, CTNNA2, SLC44A5, CDC73, CATSPERT, COL4A1, AP4E1, PHIP, HAPLN1, ZPBP2, HECTD4, AHI1, YLPM1, MLXIPL, SHKBP1, PIP5K1B, TGFA, HPS1, PRKG1, OAS1, CHI3L2, DOC2A, KLRB1, DIP2C, CD101, FRMD4B, NHEJ1, TAB2, MSH3, MRPL1, CDYL, TIAM1, CASR, AKAP9, TDP1, HACD1, PXDN, PLEK, ZNF274, PPP1R11, GFRAL, USP3, ZNF165, EGF, VPS53, RNF39, BRD2, FARP2, TRIOBP, FAT3, HTR3C, ATP2C2, RBL1, TNXB, TRIM4, C9orf153, CLASP2, NCOA2, SOBP, CNTRL, AKR1E2, CDH7, SLC30A8, WNT9B, CHST15, DAPK1, FUT9, JMY, EML5, DNAH11, KDM2B, ADK, SMARCA4, PIGL, CLEC1A, NFATC1, DPEP2, GRAMD2B, SNTG2, FAH, FSTL4, CLK3, PDE4D, TBC1D5, AK5, BARX2, ZFP62, TAFA1, TPX2, MIPOL1, RNF220, NAAA, NECTIN2, SKA1, HLA-DQA2, SAMD12, HS6ST3, RSPO4, MACROD2, SEMA5B, TTLL7, CXCL13, EXOC2, CD48, SFRP1, AIMP2, PKD1L1, ZC3H12C, XIRP2, PCDH15, CNTN2, CNTN1, NTNG2, SLIT3, RYR3, COL8A1, TARBP1, MAP3K1, TANGO6, MEIS2, PNPLA1, ST8SIA6, ZNF609, LRRC8D, NECAB2, RMND1, SLC23A2, GRIN2A, UQCC2, DLG2, UNC13C, AGO3, PHLPP1, MCTP2, MMP10, SYNE2, TMEM181, USP10, CCDC40, CHODL, PITPNC1, NOTCH2, HGD, EIPR1, TLN1, STX18, CPEB4, PSMB8, HTRA1, HTR2A, PDE6A, JADE1, TTLL6, CYRIA, COL24A1, E2F3, PRRC2B, FUT8, RD3, PPP4R3A, DOCK2, PTPRG, RAPGEF4, CADPS, LDAH, DERL2, HYCC2, SLC25A15, SLC6A1, DNAH17, FAM78B, ZEB1, BCL7B, SOCS5, STRN, PLCE1, KCTD16, CCDC50, MYOF, LGMN, ANKFN1, TJP1, TGIF1, CTTNBP2NL, PLSCR1, DLC1, CDYL2, CTNNB1, PIK3C2G, MAST2, PLXDC2, TTC3, ATP6V1E2, SCN9A, SLC22A15, SPATA13, GLP1R, EFNB2, ENAH, COX16, HYCC1, ATP8A1, DOCK5, SCAF4, EMC1, GPR158, ADAM9, TGFBR2, ATP10B, TAFA4, SLC35F1, FGR, LARGE1, MAP3K11, PRDM2, SORCS3, FNDC3B, ACTN2, EPHA5, TRIM31, METTL6, TAF2, AGO1, GABRB2, NEO1, SPON1, NPAS3, ITIH5, ERBB3, TSPAN11, ITGA3, SHC4, SDK1, NOM1, CCDC47, C11orf58, WWC1, DENND4C, MYO3B, ETNK2, NEBL, DPYSL2, SBF2, SLC66A2, MUC21, L3MBTL3, CDIN1, TRAF1, SYNGAP1, EIF6, RGS5, CPZ, BPI, LCLAT1, PRKD3, TRIO, GLI3, MCF2L2, TEAD1, MYOCD, AMOTL1, ROR2, AMPH, ZNF311, JARID2, KCNMB2, FOXO3, RNF150, HS3ST2, GATAD2A, UBAP2, NCDN, GREM1, HHIP, PCBP3, KCNJ11, MELK, YWHAG, CDC7, TRIM26, ITPRID1, NPHP4, SYN3, SLC9B1, AKAP13, VPS13C, LMO2, TNNT2, TTLL5, GRIK4, TMEM39A, MIPEP, SLC9B2, ASXL3, ATP9B, SNRPN, LAMA2, POFUT3, CNTN6, ENOX1, PERP, DDB2, ZFHX3, ZBTB16, AP4B1, DGKI, SMARCB1, SHE, CA8, PPM1H, PRXL2A, TPH2, CACNA1E, PCSK5, ITCH, ENDOD1, TSPAN15, PRR16, EPB41L1, SLC9A9, DPP10, CHUK, YTHDC2, TBC1D31, NCK2, IQGAP2, POLE3, SLC6A4, MYOM2, ITSN1, MKRN2, GPC5, TNRC6B, PARVA, CLEC3B, ZMIZ1, PPP2R5E, CHL1, PHTF1, CRYBG3, THUMPD2, CTNNAL1, MICAL2, CCDC122, ITPKB, EFEMP1, F11, ELMO1, SMARCAD1, ATXN2, DYM, TSPEAR, NDUFS4, MACF1, CADM1, KCNK1, ZNF804B, PDGFC, GTSE1, ERC1, KLF12, CASP8, THADA, LMBR1, RAI14, ST6GALNAC5, AFG2A, UCHL5, MYSM1, SULF1, SPAG16, CERS6, GRHL2, SIRPG, ETV1, HTT, IL2RB, POLR1H, ZFYVE28, R3HDM1, LY6G5B, SELL, CXXC1, MYO1D, ABCA4, AFDN, MRPS33, NELFE, TRPC4, SPMIP5, ARHGEF12, POLR3A, ANKMY1, ERCC5, GPC6, EPAS1, SGCZ, KIF11, RPS6KB2, TCF4, DPP6, OCA2, ELOVL7, PDE7B, FAM53B, CLEC4F, AIG1, ESR1, FZD6, ERP29, PLSCR2, SGCG, CNTN4, RASSF8, ZDHHC17, CPNE4, SYT16, NUGGC, CHST3, SESTD1, LRRC2, NCOA6, CUEDC1, PARP1, RYBP, SUN1, MPP7, ITPR1, MSH6, KCNIP4, GALNT17, TMF1, CCDC88A, ABCA9, ABTB3, GPALPP1, RBL2, CAMKMT, IQCB1, WASF2, HDAC7, SCRN1, PNLIPRP3, PTPRD, CNTNAP5, OR51E2, B4GALT5, MS4A7, BTN3A1, SLC22A5, ANKRD27, ATE1, RAD51B, GRID2, UBASH3A, EDEM2, SMARCD2, GNAS, PAK5, RYR2, KLRG1, CD69, PDE11A, KANK1, MST1R, STXBP3, AASS, DSCAM, VAPB, VAV3, RAD51D, BBOX1, PANK1, RPP30, UNC13A, PTGFR, LDB2, MYLK2, MORC2, SORBS1, VASH2, FOXJ3, KCNC2, MIB1, IGFBP7, CFDP1, OLA1, PAPPA2, SLC35F4, SELE, SDAD1, UNC79, HRK, TSBP1, IL23R, CDH13, CEP290, CHPT1, LINGO2, AJAP1, ST13, CHFR, UBFD1, USP24, RIN3, LIN54, GJE1, ACTN3, GLIPR2, HERC2, KRT222, FOXO1, ALCAM, GRM3, DRC1, PRMT8, SIDT1, PMP22, POLR2L, SYNJ2, PCLO, CABLES1, SLC12A3, YEATS4, LDLR, JPH2, CAPS2, KIAA1328, SYK, SCN8A, RFX4, CARMIL1, NMU, ABAT, ARSB, GDAP1L1, NPSR1, SAMM50, RBM17, SEMA5A, ARID3B, GPD2, B4GALT6, MYO1E, FGF12, SERPINA4, GSTA4, YPEL2, PAQR5, EPHB2, DARS2, RAB27B, TBX15, CAMTA1, ZFAND6, SLC24A3, IL18R1, PTPRR, TFCP2, BLTP1, JAKMIP1, KIF1B, HLA-DRA, DNAH7, BABAM2, TMX4, NCAPD3, SLC6A20, CPA6, TEX29, CACNB2, BTN3A2, NAALAD2, ROS1, ARHGAP15, ACOT7, ADCY10, GALNT18, TTC13, ADAD1, ZNF322, ARB2A, SARDH, RFTN1, PKNOX2, AACS, TPGS1, SDHAF4, ALX4, TSPOAP1, MDC1, TAFA2, CCDC60, ZMYM4, SERPINA12, ZNF143, CCDC172, NDUFA8, ZNF444, DQX1, LPL, GLCCI1, SFPQ, POLI, MAGI1, ANKS1A, ZNF613, SERPINB10, GALNT2, OTUB2, GRM8, HNF4A, CHD5, SLC26A9, HIVEP3, GRIP1, TMEM87B, TLN2, GM2A, PTPN22, CIT, SETX, LSAMP, COL1A2, ABCC11, SPECC1, CAB39L, HDAC9, UNC45B, CEP152, DTD1, CDH12, MVB12B, TRHR, TSPAN8, ITFG1, ACE, DAP, WHR1, BRD3, TBP, KLHDC4, MIER1, IL10RB, SEC31B, SPATA17, AASDHPPT, KHDRBS2, ABCG1, ADGRL2, USH2A, HDLBP, NBEA, TRIM9, KCTD10, SCUBE3, MSI2, HLA-B, CACNG1, PKDREJ, DCDC2, NR3C2, SLC14A2, NLRC5, MATN2, OSBPL6, CHRDL2, IL1RAP, PWP1, HELQ, MYO10, GFM1, NCAM1, SMG6, MAP3K20, HNRNPM, MYRIP, DAPP1, LRMDA, EPB41L4A, CDC45, PCM1, DAAM1, CPB1, NOS2, HRH1, UBE2D3, KCNQ3, DOCK7, TAFA5, IQCH, PPP1R18, CRTAC1, ZFAND4, TM7SF3, SIRT1, SNPH, SCN10A, SLCO1B1, SGF29, GPAM, CYP39A1, CCDC171, PROX1, IRF6, GCKR, PLEKHA1, PIGU, KIF14, ADAMTS18, PIP4K2A, BLNK, DLGAP1, AGPAT1, CHCHD6, SKIC2, CROT, CLK4, GALNT13, FBXO16, ADGRA1, DLST, SRGAP3, SLC7A11, CD96, ADGRV1, ZNF618, DNM3, TAOK2, FAM13C, SACM1L, IL4, ADAP2, DHX16, ZSCAN26, PODN, CORIN, MYH9, ABLIM2, SLC17A1, UIMC1, WFDC1, EDN3, FAM13A, NCOA7, APPBP2, BRAP, RGS3, PDE4B, KANK4, LRP6, CDH8, EFCAB11, KIFC3, CBLB, KCND3, FCHO1, WHRN, KCNAB1, STAM, CERS3, STK10, KSR2, P3H2, EPHA6, ADARB2, PTPN2, CFAP91, SNX24, FLNB, RUBCNL, LTF, TMCC3, VWA8, PRICKLE1, CNTN3, CHRNA6, SEMA3C, XKR7, FANCA, ALDH18A1, PSD3, SLC2A13, TNS1, GYPC, MELTF, COL28A1, ZNF804A, MICB, ADAMTSL1, BRAF, NUP153, LMO7, LBP, BFSP2, TH, PLPPR5, EOGT, DOCK9, AKNAD1, COL4A2, BORCS5, KIFAP3, SLC7A1, NRXN1, UPF2, CNTN5, ANXA11, SIL1, ALPK1, CHRNA5, DTNB, RGS7, ACTN1, TACR1, SLX4IP, CLNK, ZNF385D, SLC17A4, THSD7B, APBA1, NOP58, ULK4, PPP2R2C, SPEF2, ARSG, TRIM15, ADGRG1, PDZD2, NELL2, TDRD10, CYP4F8, PPM1L, STRADA, ASIC2, CRACD, ZNF615, RAB5B, PSMC5, ARHGAP20, ABCA1, GLRA3, PGM2L1, TRDN, LEPR, TRH, CLCA4, AP3S2, BMP7, TM9SF2, PXDNL, MOG, FLCN, ECHDC3, TSHR, CETP, MBD2, FARP1, FAM227B, RPS6KB1, NIPSNAP3A, STK32B, ERBIN, PPA2, MTHFSD, GRIK1, BRIP1, RHCG, BRAT1, MCC, LAMA3, SH3GL2, FNBP1, HS3ST4, WDR27, CCDC3, NUP155, HLA-DOA, DCLK1, IFIT2, CHKA, SUFU, UTP20, LUZP2, MOGS, WDR7, SIM1, CD53, TTC39B, PRUNE2, TUBB, BDH2, PPP1R36, TAP1, CHRNG, DNAH9, LHFPL6, IFNAR1, SLC10A7, ATG16L1, ESRRG, JAG1, ZMAT4, CAP2, COA1, CLEC9A, DNAH5, JAZF1, FRMD4A, MADD, VPS50, PPP2R2B, PAG1, PLEKHA7, ROBO2, FMNL2, CSMD1, HEATR1, RUNX1, AOPEP, DNM2, DMGDH, PITX2, FAM81B, CACNB4, ZPR1, NALCN, ZPLD1, PPT2, RBMS3, TCF7L2, GLIS3, TOX, MS4A14, TASOR2, TEX2, BAZ2B, PINK1, ACTR1A, ITGB1, PRMT3, MDGA2, DENND1A, NFASC, CDH9, RPL39L, BTN3A3, FRAS1, HHAT, NOX3, EFNA5, NAALADL2, MRPL30, MRPL47, SOX6, TRIM27, PAPPA, MAML2, NTNG1, NLRP1, DCAKD, NLGN1, CTNNA3, ZFAT, PON1, CCDC178, RSBN1, TLR5, EBF1, IMMT, CKMT2, WDR25, PLCG2, CCDC170, GBF1, EXT1, NTRK2, MCCC1, ZER1, CSN3, PCMTD1, NDUFB9, TUB, GOLM2, BMAL1, CFAP70, ZNF385B, SOCS6, TRIM39, F13A1, RAP1GAP, GRIA1, VWA3B, ACAA2, PCGF5, ZNF366, LRFN2, LYRM4, MTHFD1L, PCDH7, RHOT1, NXPH2, HLA-F, FAM120B, PACRGL, KDM4C, PTK2B, TMEM244, KCND2, BUD13, USP53, VEPH1, RORA, CLMP, CFAP53, ZNF423, P2RX4, DYNC1LI1, CD44, PRIM2, BAG6, HLA-DRB1, CHD2, ZBTB44, SGCD, ARL15, WDFY3, CAMSAP2, RIMS2, GRIK3, ALDH2, FBXL2, RBMS1, STAT4, CCDC12, SFMBT2, BTN2A1, RBFOX1, FOXP1, SLC35F3, ABCA10, MAP3K7CL, NFATC2, PRRC2A, PRKCE, PYROXD2, STAC, TLL2, LRP1B, NYAP2, OTUD7A, PIGP, RAPGEF5, DUSP3, EYS, HPSE2, PECAM1, NRG1, SPIRE2, GRIA4, CYP2U1, MYO3A, CLEC16A, WDR46, DYRK1A, PTPRT, NUDC, INSR, KLHL1, XPNPEP1, COPG1, RIPK4, ALK, PRICKLE2, IFT80, DKK2, WDR72, NELL1, DDX27, RNF213, CRMP1, EMCN, PEPD, CFAP161, ANKLE2, SVIL, DTNA, TUBGCP3, RAF1, ARF3, MYO16, EVC2, ADCY1, GRHL1, MGRN1, ZNF667, TTC19, NSF, CYTL1, LYST, PALLD, ATAT1, MYOZ2, LST1, ZNF350, NOS3, YPEL4, BATF, EEF1D, LRP8, DAB1, TENM2, ANO4, XYLB, SMAP1, ABCC5, DNAH3, ENPP2, CHST1, LGI1, KCNT2, TMEM87A, CRHR1, TMEM245, DYRK4, TSPAN2, RBM19, PPARGC1A, ERC2, ABCF1, CCBE1, ARMS2, UPF1, RANBP17, DOCK3, MAGI3, ELOC, NUPR1, MDN1, FLVCR1, UBAC2, CSRNP2, IL2RA, MCCD1, NOA1, ADIPOR2, SP110, THSD4, ADCY4, PELP1, OR9Q1, SLC6A3, CAPN10, DNAJC11, PCCA, TGFBR1, SLTM, PHC1, PGD, USP12, ZZEF1, DNAH2, MTUS2, FTO, BACH1, ISM2, PRKCA, LDLRAD4, NRG2, HPCAL1, CNTNAP4, ERI3, CIDEC, EFCAB5, TBC1D22A, IGSF21, BCAS3, XKR6, LIPC, IGF2BP2, ZKSCAN4, NKAIN3, KLHL5, CGN, RPS6KA2, UBE2Z, PDE9A, SAP30BP, MMP26, SLC2A3, IL21R, GPSM3, IQCK, GALM, FECH, SLCO4C1, ARHGAP19, C1S, SPAG6, CACNG2, PRKDC, PXK, TDRD5, ZKSCAN2, AZIN1, FBXO17, RALGPS2, CTNNBL1, RNLS, SRGAP1, UBXN11, RNF5, SPATA16, VCAN, KCNQ5, CFAP61, SLC25A46, RNF34, CLEC2B, PDE4C, PLA2G4F, FOXN3, HLA-DMA, SLC8A1, SLC39A11, CCR2, CNTLN, GPANK1, ATOSA, IFT74, PTGER3, STK32C, KCNIP1, RIT2, L3MBTL4, STAMBP, CEP85L, LY6G5C, TMEM116, MSRA, DDX42, SYNE1, ARHGAP44, ME1, SH3PXD2A, FAM135B, TBL2, VARS2, SYT10, ASTN1, GREM2, BTBD3, DSE, NRP2, PREX2, PHF11, NOD2, SCIN, LRRN4, BAZ1B, ADAMTS12, USP7, CD36, ATP10A, PDLIM5, VGLL4, ZHX2, PLPP4, GULP1, EAF2, GLT1D1, FAM167A, MAMDC2, ADNP2, MSRB3, SORCS1, UTRN, CUX2, DERL1, ELMOD2, ARV1, KALRN, TMPRSS11A, EDNRB, WDR36, INKA2, STXBP1, CLUL1, XYLT1, DHX9, WNT7A, DCDC1, JAML, SRBD1, SLC44A3, SHANK2, SLC22A4, CEP128, ADIPOQ, CPNE8, COLEC12, DRC4, ITGBL1, HSPA1L, PTDSS1, ADGRD1, HEATR5B, SPTBN5, UMODL1, TMEM132B, ITGA8, CTIF, TSEN2, CNDP1, SCLY, SUGP1, SMAD3, EMC2, MPC2, HEATR6, RCAN1, CTNS, ZBTB20, WDR59, LRRC20, RXRB, EPS8, LBH, SUPT3H, CHRM3, IDE, IGFBPL1, CFB, ZDHHC7, TPD52L1, ALPL, GAN, TSGA10, TCF19, DNAI1, BDKRB1, CCDC69, FRYL, PLXNC1, THRB, CPQ, YWHAQ, TRAFD1, DENND11, SEZ6L, COL18A1, ACSL1, LRRC7, MAPKAPK5, LEP, TMEM132E, PRKCB, SLC25A31, HAPLN3, NIBAN1, H3C4, NFYA, VMP1, CCDC13, SLC16A6, B4GALT4, APOB

Column: pone.0205180.s012.xlsx-OMIM_Morbid_map_genes-Genes; pone.0205180.s013.xlsx-All_DAGs_from_OMIM-Genes
Genes (84): PTPN1, SLC16A1, ADRB2, ENPP1, TCF4, UCP3, AGRP, GLIS3, HNF1B, ZFP57, MC3R, PPARG, SDC3, NEUROD1, PAX4, SCARB1, NTRK2, HMGA1, IRS2, KLF11, LIPH, SLC2A2, SUMO4, LEP, NR0B2, SLC30A8, HNF4A, LPL, CDKAL1, CEL, TBC1D4, SLC6A14, AKR1C2, CAPN10, PYY, IL2RA, AKT2, UCP1, UCP2, MC4R, GCK, PPP1R3A, GLUD1, SIM1, RETN, GPD2, IRS1, PLTP, IGF1R, CTLA4, VNN1, FOXP3, POMC, ADRB3, AVP, GCKR, BLK, ITPR3, PCSK1, FFAR4, HNF1A, IGF2BP2, ABCC8, INSR, MAPK8IP1, AVPR2, MRAP2, CETP, INS, TCF7L2, GHRL, MTNR1B, LEPR, LIPC, PTPN22, HGF, AQP2, CCR5, GCGR, PPARGC1B, OAS1, IL6, WFS1, KCNJ11

Column: pone.0205180.s014.xlsx-GPS3_0-Substrates
Caption: IREP, 94 have credible tyrosine phosphorylation motifs with the IREN kinases (Table 1 and **S9 Table**)  Kinase-substrate analysis based on Phosphositeplus, Networkin and GPS 3.0 databases.(XLSX)  Click here for additional data file
Genes (347): SNAP29, RAB2A, AP1M1, SNX2, NUCLEOLIN, HSD17B2, GOLIM4, FETUB, ANXA2, RBPMS, IGFBP7, ACTB, FGB, TMED7, EML6, APOH, ALDH3A2, VPS26B, ABCA6, PPP1R3G, MAN1A2, NAPG, ERGIC1, CACNA1A, DLG2, FAAH, CPS1, SNX3, ARHGAP19, LMAN1, PRLR, GRIN3A, RAB1A, ECI2, COMMD1, MGST1, GAPDH, PI4KA, CUL3, CROCC, CCDC18, STAT1, EPHX1, ERBB4, DOCK11, COPA, LAS1L, ARHGAP33, HPR, MTCH2, PWWP2B, CLCNKB, VPS26C, CLU, DIRAS3, ITIH4, A1CF, PRDX1, PON1, PA2G4, SEC24C, RAB11B, ARHGAP28, GNB4, GNAI3, F12, LOXHD1, RAB17, KNG1, ROCK1, TMED2, KIAA1755, ALB, ACSS2, HCLS1, CTNNA2, PTPN6, ATL2, ITM2B, AP1G1, APOA4, ATP5F1A, ASGR1, SCAMP2, KIF3C, TP53BP2, LAMP1, CYP51A1, ACSL5, SLC25A5, CHD9, COL1A1, CREBBP, MAGEB2, AHNAK, ERP44, DNAJC13, PDIA3, FGA, ATP5F1B, ACO1, TECR, MRM3, NSF, MECP2, GLG1, KAT7, FHOD3, COPG1, COMMD2, HACD3, HPN, ATP11C, CYP2E1, FBXO41, RAP1A, ARPIN, AEBP1, CFAP57, HEMGN, ATIC, SEC23A, GOLGA5, TTN, CREG2, GOSR2, ENTPD5, H1-5, CCDC186, DDX43, COL28A1, LIPA, COPB1, HERC1, ERCC6L, CD74, AP1S1, FECH, CD302, SEC31A, AP2M1, KRT6A, EEF1A1, ITIH3, COPE, CPT1A, RAB14, TFR2, CCDC93, MAN1A1, ATP6V1E1, COMMD9, COL2A1, EHHADH, SCAMP1, NPY5R, TGFB2, MSR1, CLCN2, CLTC, CEACAM1, INSR, CHD7, KRT76, APOA1, TNS3, ANKLE1, FKBP3, CYCS, MAN2A1, NCK2, MTHFD1, ATP6V1A, DST, CYP1A2, GBF1, DTL, ALDOB, FOXP2, CALR, ITPR1, RAC1, ATP5F1D, SCAMP3, WDR48, MARF1, ATXN2, LONP1, ASB6, CERS2, FCGRT, ECE1, ATP6V0A1, APLP2, CTNNB1, CCDC87, PLG, CAMLG, CFAP210, DNAJC6, RAB1B, ADAMTSL3, TFRC, GPALPP1, ATP2A2, ACSL4, GLDN, VPS29, PHB2, FN1, TMED9, VTN, POR, SURF4, ATG16L2, CEP164, LRRCC1, CDKN1B, COL24A1, GULP1, HFM1, FSD1, HSD17B4, MYL12B, KIF5A, ANKFY1, GLUD1, ARCN1, HSPA8, MRC1, ITGA4, RAB5C, COMMD6, MANF, DHRS1, NRBF2, DRC4, CHMP2B, SNX27, HACL2, ASGR2, P4HB, TF, HSP90AA1, EEA1, RAB8A, SEC22B, PXK, EXTL3, RAB7A, RAB11A, MGAT1, GRB14, GBP1, ANTXR1, HRG, ADAMTS5, COMMD7, COMMD4, PRKAA1, HPX, RIOX2, COL16A1, GANAB, LMAN2, LRP1, FKBP15, SEC61A1, BCL9, AHSG, MICAL3, EXOC3L1, AP1B1, DNAH11, LAMTOR1, PTPRF, GOLGA2, FMO5, CTNNA1, MGST2, CCDC22, ISL2, DDX55, HSD17B13, APOE, CYP4F2, APOB, STYK1, COMMD5, CDC42, KRT16, MED13L, MYADM, BCAP31, ATP6V1B2, JUP, TMED10, RHOA, HBB, RAB3GAP1, NAPA, ACSL1, STXBP3, HSP90B1, COL12A1, HSPA5, ABCB1, CIT, CYB5A, APOC4, HSD11B1, FMO3, TOM1L1, STIP1, CCDC47, ATP1A1, EPS8, POLR2A, GNAI2, HSD17B12, CCDC17, CYB5R3, CDK2, FLNA, IGF2R, PDIA4, CLINT1, ITIH2, DENND10, DOCK3, FGG, ATP7B, SEC24A, FCGR2B, MAPKBP1, DSP, ABCA3, STAB2, MGAT2, ANGPTL3, SDC1, NUCB2, PDCL, EP300, AK8, PRKAA2, GOSR1

Column: pone.0205180.s014.xlsx-GPS3_0-IREP_kinases
Genes (19): SLC4A1, SPTAN1, CDK2, TRIP12, CDKN1B, SND1, VAMP3, INSR, VAMP2, TLR4, ROCK1, SEC61B, IGF1R, ANXA2, VPS35, ABCC2, ERBB4, SMC1A, CIT

Column: pone.0205180.s014.xlsx-Phosphosites-SUBSTRATE_GENE; pone.0205180.s014.xlsx-Phosphosites-SUBSTRATE_GENE_1
Genes (31): NUCLEOLIN, POLR2A, CTNNB1, ARHGAP19, CEACAM1, RPL12, CAMKK2, MYL12B, ATP6V1A, PTPN6, PPP1R12B, PRKAA1, CHD7, ERBB4, PARD3, CDK2, GBF1, CDKN1B, STXBP3, RALY, INSR, DTL, CCNE1, KAT7, CAV1, EP300, GAPDH, CYCS, CROCC, RPL11, RPS3

Column: pone.0205180.s014.xlsx-Phosphosites-KINASES
Genes (5): CAMKK2, INSR, ERBB4, ROCK1, CDK2

Column: pone.0205180.s014.xlsx-Phosphosites-SUBSTRATE_PROTEIN
Genes (24): PTPN6, CDK2, CCNE1, INSR, RALY, GBF1, ERBB4, CAMKK2, PPP1R12B, CTNNB1, RPL11, ATP6V1A, GAPDH, EP300, NUCLEOLIN, CYCS, KAT7, PARD3, CEACAM1, ARHGAP19, RPS3, STXBP3, RPL12, POLR2A

Column: pone.0205180.s014.xlsx-Networkin-substrate
Genes (19): FLNA, GBF1, SLC25A5, CPT1A, RPS6, ROCK1, CDKN1B, RHOC, CAMKK2, ERBB4, HSPA5, CCNE1, TECR, H1-5, CTNNB1, EP300, RHOA, HSP90AA1, SLC2A2

Column: pone.0205180.s014.xlsx-Summary_in_IREP-IREP_SUBSTRATS
Genes (370): STAB2, PON1, INSR, SDC1, COPG1, CFAP210, SPTAN1, MAPKBP1, ADAMTS5, HACL2, FCGR2B, HSPA5, NUCB2, ANGPTL3, MED13L, ABCA6, HPX, FHOD3, ATP7B, EHHADH, APOH, VPS26C, FKBP3, CAMLG, CPS1, VAMP2, CYP4F2, SCAMP3, FAAH, AK8, STIP1, CDC42, ANKFY1, CCDC93, APOB, PHB2, PTPN6, MTCH2, RAB1B, PPP1R3G, PRDX1, ATXN2, CREBBP, HSP90B1, ITIH4, GBF1, SLC25A5, ABCC2, KRT16, STYK1, COL16A1, COMMD2, SEC61B, LRP1, FLNA, SNX27, ATP6V1E1, GOLIM4, KRT76, NAPA, KIF5A, APOE, AP2M1, DOCK11, CDK2, MGST2, CTNNB1, GNAI3, HBB, ITGA4, ABCB1, ITPR1, DLG2, ATP6V1B2, CCDC47, MGST1, APOA1, CTNNA1, COPA, NPY5R, FSD1, CYP1A2, CCDC22, FGA, KRT6A, PDCL, ENTPD5, HSD17B13, HACD3, EML6, RAB2A, ASGR2, SND1, BCL9, COPB1, ARHGAP28, GPALPP1, EEF1A1, GLG1, RPS3, GBP1, ATP6V1A, RAC1, CYB5A, ATP11C, EXOC3L1, CHD9, GAPDH, SEC31A, NAPG, ERP44, ROCK1, ALB, SCAMP1, HSD17B4, LOXHD1, RAB14, SURF4, MYADM, KAT7, DTL, SCAMP2, VPS26B, COL12A1, P4HB, LAMTOR1, HSD17B12, APLP2, ACSS2, NSF, TECR, RAB7A, STAT1, MTHFD1, COL24A1, LIPA, PI4KA, ATP5F1D, FECH, CALR, FOXP2, HFM1, COMMD4, PA2G4, CHD7, FGG, FKBP15, AP1S1, RBPMS, ARHGAP33, MAN2A1, CD302, PRKAA2, TMED9, CCNE1, CUL3, ALDH3A2, ECE1, PWWP2B, FBXO41, AP1G1, CHMP2B, GNAI2, MAN1A2, RHOC, AP1M1, ACO1, MAN1A1, PDIA3, HSD17B2, COMMD5, EPHX1, GRIN3A, TLR4, FETUB, PTPRF, SEC23A, CDKN1B, SEC24A, KIF3C, EEA1, FMO3, EPS8, COMMD7, NUCLEOLIN, LAS1L, MANF, SEC24C, VPS35, LMAN1, ACTB, SEC61A1, ATP2A2, PDIA4, COPE, MECP2, TNS3, POR, SLC4A1, ARHGAP19, DIRAS3, MGAT2, GANAB, PXK, FCGRT, EXTL3, GRB14, ADAMTSL3, ALDOB, ACSL1, SNX3, VAMP3, MSR1, CCDC186, ITIH3, H1-5, CLCN2, HPR, SNX2, DSP, HPN, TFRC, BCAP31, CYB5R3, CEP164, ERGIC1, CLINT1, ECI2, TF, ATP5F1B, CLCNKB, CEACAM1, GNB4, ITIH2, ASB6, ATL2, ITM2B, GOLGA2, CPT1A, SNAP29, IGFBP7, PLG, CTNNA2, HSP90AA1, CCDC17, GOSR1, CCDC87, DHRS1, DST, HRG, VPS29, RAB3GAP1, ANTXR1, SEC22B, CFAP57, DOCK3, ATG16L2, RALY, CROCC, PRKAA1, LRRCC1, ANKLE1, TMED10, SMC1A, ATIC, ARCN1, NCK2, CACNA1A, MRM3, GOSR2, TMED2, AP1B1, RAB17, DNAJC13, A1CF, MGAT1, HERC1, MRC1, CREG2, VTN, FN1, MAGEB2, RPL11, CIT, AEBP1, LMAN2, COL28A1, MYL12B, CLTC, HSD11B1, ANXA2, DRC4, AHSG, PRLR, ERBB4, RIOX2, TMED7, CLU, GLUD1, DDX43, IGF2R, ABCA3, F12, ACSL4, POLR2A, CERS2, ISL2, COL2A1, RAB8A, PARD3, WDR48, APOA4, CCDC18, COMMD1, RAP1A, ATP1A1, RAB5C, TRIP12, CAMKK2, DNAH11, TTN, TOM1L1, KNG1, DDX55, RPL12, HCLS1, COMMD9, GOLGA5, ACSL5, EP300, CD74, SLC2A2, HEMGN, GULP1, KIAA1755, MARF1, RHOA, MICAL3, FGB, CYCS, ERCC6L, STXBP3, CAV1, ATP6V0A1, JUP, CYP51A1, NRBF2, CYP2E1, COL1A1, GLDN, RAB1A, PPP1R12B, FMO5, ARPIN, HSPA8, TGFB2, LONP1, APOC4, RAB11B, RPS6, TP53BP2, RAB11A, ASGR1, TFR2, AHNAK, LAMP1, DENND10, DNAJC6, ATP5F1A, COMMD6
